Source: Rummagene, which extracts columns of genes from supplementary tables. Genes are given as human symbols even where the study used another organism, and not in the table's order.

Genes (11): ADAMTS2, ATP7A, COL1A1, COL1A2, COL5A1, FBN1, FLNA, LTBP1, MYH7, PLOD1, TRDN
Column: Datasheet1.docx-7-Gene

Paper: PMC10982405
